Paper: PMC9344316
Source: Rummagene, which extracts columns of genes from supplementary tables. Genes are given as human symbols even where the study used another organism, and not in the table's order.

Column: mmc1.docx-5-Gene_symbols
Caption: Multimedia component 1
Genes (20): FADS1 FASN ACAA2 SLMAP LPCAT3 ALDH16A1 ECI1 PRKAA2 ACADM PRKAG3 OXCT2 CBR1 PNLIP AKR1C3 BDH1 FABP4 PNPLA3 LCN15 ELOVL5 PCYT1A
